Source: Rummagene, which extracts columns of genes from supplementary tables. Genes are given as human symbols even where the study used another organism, and not in the table's order.

Genes (1010): VAV3, SGCB, TFDP2, ALG10B, HNRNPA3, ABCB9, PDCD1LG2, P2RX1, TBKBP1, PDIA3, BTRC, PLAT, CALM1, PGP, XRN1, LEP, DAPK1, AKT2, PATJ, SRGAP1, DUSP2, GRK3, SEC31B, ETS2, POLR2D, TAF4B, CHEK1, MAN2A1, TPM3, PPM1B, RET, NLN, AICDA, PGM2L1, ASAP2, GCH1, NF1, SLC2A1, NECTIN1, CUL5, TAF7L, SPP1, ITGA5, FUT9, CLOCK, ATG7, UBQLN4, SSX2IP, ARHGDIA, TAF1, RICTOR, CDC14A, CCKBR, ULK2, ETNK1, C5, COL5A1, GRIA2, PDE3B, CHD8, C1GALT1, PLXNA2, MYLK, SV2B, EPHB2, PPP2R5C, GRIA3, CDKN1B, LPCAT1, EPB41L1, NCOR2, PFKFB4, KCNJ2, CYP46A1, PFKFB3, WWP1, LAPTM4B, SMAD4, ULK3, E2F5, ABCA12, MCM3, ACVR2A, RO60, ALDH4A1, PLA2G3, GLS2, B4GALT1, UBE2I, UNC5D, TBL1XR1, ENPP6, C9, GOT2, GDA, TGDS, MVB12B, GNAI2, ITGA10, RPS6KA4, ARHGEF11, REV3L, PRUNE1, RELT, NRXN1, CNOT6L, COL4A4, PIK3AP1, RALA, SPRY4, RNF5, EPS15, STAT3, PI4KA, CSF1, EFNB1, ACYP2, GLS, DLST, APC, CHRD, DTX2, LSS, SFRP1, MAGI2, RAPGEF3, IRAG1, CAV1, FLT3, NSD1, RASSF5, NTRK2, GCNT1, CKM, PSMA2, CXADR, PI4K2B, DCTN4, AKT3, PIP4K2B, VPS37D, COL1A1, E2F2, ALDH1L2, CDC40, PDE10A, MAGI1, ACVR1B, MKNK2, HSPG2, PANK3, RAB11FIP2, MAP4K3, SLC27A4, CAMK4, SEL1L, PRKCD, MITF, FBXL3, FRS2, DUSP16, HTR4, SSH1, EXOC4, RHO, MLH3, NMNAT2, CARD11, ACER2, NFYA, MAP3K4, ATG4B, PPM1A, IKBKE, PFN2, PGAP1, CDK2, NOS1, SH2B3, CACNB2, ACSL1, CTNS, B3GAT3, ACVR1C, PIKFYVE, CD47, KCNK10, BCAT1, PTPN7, TBL1X, GOSR2, PSME3, TGFB2, SLC33A1, WASL, NGF, NLGN1, GSK3B, COQ2, CACNB3, ENAH, ADCY9, ABCG4, ENPEP, OPRM1, PRICKLE2, PER3, SESN2, NEFL, KMT5B, TGFB1, ATP2B4, STMN1, PDK1, CYP2U1, ABL2, RNF7, CAMKK1, CCR7, MIF, DAG1, COL3A1, HPSE2, PIK3C2A, ARFGAP2, EFNB2, B3GAT1, MAN1B1, STEAP3, MGAT3, VANGL1, CD28, AQP4, ATP1A2, IL10, ATXN3, MMP2, SETDB2, ITK, SGK1, BACE1, ENTPD4, ABCC10, GNAI3, DLL1, ARF6, CHUK, PRKAA1, TRPV6, HNRNPU, SDC3, COL4A1, STX12, PDE7B, TNFAIP3, XYLT1, TCERG1, ALG13, LCLAT1, COL4A6, GGA3, MYL9, GALNT2, PLXNC1, CDC23, NDST3, ENPP1, STX5, H3-3B, CACNA2D4, NDST1, SPIRE1, ETS1, STX3, JAG2, BCR, MAP3K12, HYOU1, PON1, FOXO1, DYNC1LI2, GALE, IPMK, SAR1A, RRM2, NAGPA, GNA13, AHCY, TACR1, CHST7, DDX3Y, GNAO1, PLPP1, PIK3CD, EREG, GAB1, CACNG4, ARHGEF6, CCL3, ALPL, ITPKB, CACNA1G, ST3GAL2, AGPAT3, RCOR1, EDNRA, IFNLR1, MTMR1, RAB7A, MAPK9, GFPT1, ICOS, CLDN2, NSD2, IKBKB, CROT, EDNRB, YWHAZ, CPEB1, PDE7A, SPCS3, PAX8, RARB, BAK1, NOTCH1, ARPC5, ARHGEF12, CNTN2, PI4KB, CNOT4, NRG1, IL15, ITGA4, DUSP3, DUSP8, PSD3, PMM1, NFASC, GDF5, SEC24A, MFSD8, M6PR, RGS3, THBS1, SRF, FOS, TNXB, CREB3L2, PDE3A, MAGED1, AP3B2, CACNA1I, ATP1B4, PIK3R1, ACVR1, CDC34, NEO1, DLL4, SLC8A2, ARNT2, PDSS1, CISH, S1PR1, PPT2, AHCYL2, CDS1, ACADS, MYLK3, UBE2D2, PLEKHO2, TNFRSF1B, CTPS1, SOS2, ACVR2B, PDPK1, GYS2, TUSC3, NDST2, BMPR2, SLC6A3, ESPL1, CA12, CALCR, UBE4A, GDF6, RPS6KA2, CAMKK2, HS3ST2, POLR3G, CCND1, GRIA1, TSC1, MAP3K11, CLTC, YOD1, MAP3K8, LIPE, YWHAB, CHST1, LAMA4, PPP2CB, MGRN1, YBX3, TGFBR1, AP4E1, COX11, ELOVL2, PARD6B, DTX4, KYNU, EDEM1, MAP3K2, CANX, SESN1, MAP4K4, GNAL, CHST3, SSR1, ATP2B1, CRLS1, TRIM32, POLL, SEMA4C, TCF7L1, COL5A3, UBE2W, EDA, EPB41, GALNT1, TAOK2, RARA, ETNK2, UNC5A, AFDN, EXOSC3, AGL, ADRA1B, SMAD5, NR3C1, FGF9, CDC27, RAD21, PRLR, TAF5L, PPP2R2A, DCN, CSF1R, CDH5, XIAP, VPS37A, ZFYVE16, CD4, VAV2, RUNX1, TPP1, MARS2, MYH9, PTGS1, NTN1, TJP2, RHOQ, PIK3R3, GJA1, INPP5A, CAB39, THBD, GNS, TNF, RAB22A, KCNJ11, SPI1, GLCE, MRAS, TNFSF14, CRKL, ITGB8, IPPK, RAD52, EP300, SGCD, DYNLL2, HTRA2, IQSEC2, ITGA3, SGMS2, RAPGEF1, PIGA, PDE11A, PLXNB1, STX1A, DGKE, MAP3K3, PLPP3, GUCY1A1, DNMT1, SEMA4G, CNR1, RAD23B, DOLPP1, GALNTL6, TAOK3, RAB11FIP4, HERC2, GPAM, MAPKAPK2, NEGR1, PTCH1, PTGDR, CRY2, CDC25A, CRK, ETV6, SOCS4, GRIN2A, IGF1R, ATP2A2, GRIN2D, CREB1, GABBR1, GNPDA2, TPK1, CCNE2, PAK5, CCDC6, RBL2, RAB11B, SNAI1, PRKN, DCP1A, FGF7, ST8SIA1, ZYX, SRPRA, HMBS, KDR, RAB5A, GALNT7, SIAH1, GATM, EGLN3, VANGL2, JAG1, SEC62, LRP6, HERC3, CYP19A1, ATP6V1G1, PDGFB, L2HGDH, PLCD1, PFKFB2, PGR, UBE2G1, TBPL1, SEMA6D, YWHAE, RPA2, PDE4B, SEMA5A, ITGAV, ELOVL5, MGAT4A, CBL, CCNE1, HNF4G, DPYSL5, SMUG1, ADCY5, LRP2, ACTC1, CXCL8, STK4, PPARA, SLC11A2, AMT, GAD2, CDH2, SERPINE1, LIF, CDC42, CANT1, DCP2, PIM1, HNF1B, RAB11FIP5, POLR2J3, CASP3, ELOC, CSNK1G1, RPS6KA6, CHRNB2, RXFP2, HERC4, ITGB3, SMC1A, EXTL2, RBM22, DGKZ, SCD, WARS2, ERCC4, ARHGEF4, INSR, H6PD, IDH1, ARHGEF7, PPP2R1B, PDGFC, IL13, ANGPTL4, BMP2, EDC3, PAFAH1B1, E2F3, SH3KBP1, ATG4D, SLC1A2, ZNF274, PRKX, UBE2G2, PAK2, ADRB3, ENDOD1, EPN2, IL2RB, CACNA1C, GABRB3, GRM3, ITGA11, DBT, MAPK1, GABRA1, THOP1, CHRM2, ACSL4, ATP6V1B2, TNFRSF21, GNPDA1, IQSEC1, GNPTAB, PARVA, MAML1, UNC5B, TPM4, BCL2, SDHC, APPL1, KAT2B, LDLR, KRAS, ZIC2, TNFSF9, GLI2, F3, HBEGF, UBE2J1, MAP3K1, FZD4, HIP1, INPP4A, B4GALT4, TGFBR2, BBC3, IRS2, AK2, FLT1, SLC9A1, DDX3X, EPB41L3, FGF11, PPARG, EHD3, RNF125, DOT1L, SMAP2, H2AZ2, GNB4, MAPK10, DNAJB12, SMS, HS2ST1, CACNA1E, RBM8A, IL2RA, CYP7A1, PRKAB2, STX17, PDHX, GALC, CASK, DVL2, SLC2A4, SMAD3, CACYBP, SUV39H1, ACOX1, B4GALT6, PLA2G6, PIP5K1C, MYO10, CCND3, CUL3, TBP, PSMD7, NLK, ATM, DUSP5, ERO1B, SETD7, GPAT4, WNT3A, ZMAT3, TGFA, MAPK11, ACP1, NEDD4L, DAAM2, PTGER3, NRG3, SSH2, NFAT5, WEE1, ACSL6, PPP3R1, STAG2, RPS6KA3, SLC25A4, SEMA3A, BAG2, UBE2Z, CDC25B, STAG1, B3GNT5, SH3GL2, PAPOLA, DNAJA2, LPGAT1, LIMK2, MGLL, GALNT3, DAPK2, PDE4D, HTR2A, IL2, PDE8B, CMPK1, NSFL1C, PGM3, CAMK2A, ST6GALNAC6, ROBO2, NKD1, RORA, YWHAQ, SOCS5, LCP2, PITX2, KCNK2, ERBB3, GRIA4, PPM1D, SEMA3D, GCLC, CD2AP, GABRB2, SMPD1, CTSA, RAC2, NNT, CPT1A, MYH10, KITLG, GRM1, WNT5A, BHLHE41, MAP3K5, EPHB4, MAPK14, DLD, GALNT6, ACAP2, PAFAH1B2, PAK1, ADORA2B, GRM5, YWHAG, CFL2, ACACA, MAPKAPK3, RAG1, NUDT12, NME4, PPP1CC, GCNT2, ABCC9, CALD1, POLR3K, MAP3K14, PIP4K2C, PRPF38A, FBXW7, BDNF, SLC24A1, RORC, COX7A2L, PRKAA2, PRPF40A, UBE2Q1, KDSR, DET1, GRIN3A, SYNJ1, MBOAT1, CUL2, GOSR1, AXIN2, RALB, P2RX4, EIF4G3, PTEN, SEMA4F, MASP1, CDKN1A, LAMP2, HTR1E, CDK5R1, CS, ATP2B3, RABEP1, MAGI3, ADAR, GSR, MAP3K20, RASSF1, SCD5, HGF, IL1RAP, ZFYVE9, SMAD1, SEMA5B, TIAM1, SMURF1, GRM7, RBSN, KCNN4, PPP2R5E, MDM4, AKR1D1, SMAD7, GAB2, PSEN1, WASF3, ID3, COL5A2, CXCL12, U2AF2, PPP1R12B, PDGFRA, ABCA1, ALCAM, PPARGC1A, SKP1, ST6GAL1, IRAK4, MAP2K7, EDAR, CYP26B1, SMAD2, GNB5, PTPRR, SRP72, NOTCH2, OCRL, PIGZ, COL4A2, CCL1, B4GALT3, ASH1L, ARHGAP5, GABBR2, ROCK1, SLC26A7, ELMO1, SMPD3, VCL, SRGAP3, SLC12A2, CD86, IL6ST, TAF9B, PRKCB, GALNT10, TRDMT1, PRKAG2, PRKCE, B3GNT7, COLGALT2, SPRED1, GRK2, NME6, ADCY3, ATP2B2, EHMT1, CDK6, ERBIN, IDE, RAB11FIP1, GTF2H1, NGFR, SOCS3, MKNK1, ST6GALNAC3, TLR7, RFX5, RAPGEF2, CNOT6, KCNQ1, DUSP4, BRCA1, EEA1, UBE3C, GNG5, PRPF38B, PLA2G15, NRP1, CHIT1, GPD2, INHBB, PPP1R3B, NTRK3, GABRA4, ACER3, ABI2, CDKN2B, ADCY2, DPYSL2, RAB5B, TAF4, IRS1, NFYB, FASLG, SRP19, UBR5, EPHA3, PFKP, SEC24C, RASA1, EPAS1, ROBO1, HHEX, SEMA3E, ENTPD6, EFNA5, DDIT4, CASP10, FAS, EDEM3, VAMP2, GALNT16, TUBB, AP3S2, CCNG1, CDC14B, AMOTL1, SPTLC3, EPHA5, PPCS, POLR2F, IGF1, RALBP1, GFPT2, RDH10, DVL3, WBP11, EPHA7, CCND2, RASGRP3, PCYT1B, TJAP1, NEDD4, STAM2, VTI1A, EPHA1, SP1, RDX, CD3G, ADIPOR2, MAP2K1, ENTPD1, UQCRB, ALG9, MET, PI4K2A, SPTLC1, NSF, ADCY1, EIF2S1, MSR1, AASS, MAP2K4, CAMK2G, ABCC5, EIF4B, COL11A2, FOXO3, DNM2, SOS1, PAFAH2, THRB, PXN
Column: oncotarget-07-40830-s004.xlsx-Gene_in_Dif_Pathway-gene_name
Caption: also targeted by multiple miRNAs as part of a complex regulatory network (Figure 5, **Supplementary Table 4**)

Paper: PMC5130048
